Paper: PMC11415652
Source: Rummagene, which extracts columns of genes from supplementary tables. Genes are given as human symbols even where the study used another organism, and not in the table's order.

Column: mmc2.docx-2-Target_Gene
Genes (10): G6PC2, GCG, GCK, IAPP, INS, LDHA, NKX6-1, SIX2, SST, UCN3

Column: mmc2.docx-3-Target_Gene
Genes (7): B2M, GAPDH, GUSB, HPRT1, IAPP, POLR2A, TBP
